Paper: PMC8997660
Gene lists read by software from the paper's tables and supplementary files (Rummagene). Names were converted to human gene symbols, whatever the organism studied; row order is not kept.

Column: cells-11-01183.nxml--Variables
Caption: **Table 3**  Differences in lipopolysaccharide + phytohemagglutinin-stimulated changes in cytokines/growth factors in healthy controls (HC) and depressed patients, divided into those with simple depression and major dysmood disorder (MDMD)sIL-1RAIL-5CXCL8IL-9IL-15IL-17FGFG-CSFIFN-γCXCL10PDGFCCL5TNF-αVEGF
Genes (8): IL5 IL15 CXCL10 CXCL8 IL17A VEGFA IL9 CCL5
